Paper: PMC11291330
Gene lists read by software from the paper's tables and supplementary files (Rummagene). Names were converted to human gene symbols, whatever the organism studied; row order is not kept.

Column: fphar-15-1434573.nxml-TABLE_4-CYP
Genes (9): CYP1A2 CYP2A6 CYP2B6 CYP2C19 CYP2C8 CYP2C9 CYP2D6 CYP2E1 CYP3A4
